Gene lists read by software from the paper's tables and supplementary files (Rummagene). Names were converted to human gene symbols, whatever the organism studied; row order is not kept.

Genes (167): ABCC9, ACP1, ACVR2A, ACVR2B, ADCY5, AGL, AGPAT1, AGXT2, ALDH1A1, ALX3, AP1M2, APRT, AQP1, ARX, ATF6, BLVRA, CA5A, CA5B, CACNA1E, CAMKK2, CDK4, CDK5RAP1, CDKAL1, CDO1, CEACAM1, CEBPB, CEBPD, CLCN3, CLCN5, CPE, CREB3L3, CREBBP, CRY2, CYB5R4, CYP2J2, DDAH1, DDAH2, DECR1, DGKB, DUSP6, EDN2, EIF2AK2, ENPP2, ERCC1, FADS1, FGF21, FGFR4, FKBP1B, FMO3, FOXO6, G6PC1, G6PC2, GAD2, GANAB, GDF15, GLIS3, GLMP, GLUD1, GNAI1, GNAZ, GPAM, GPAT3, GPR39, GPR68, HDAC4, HDAC5, HDAC7, HK1, HNF4A, HNF4G, HTR1B, IFNE, IGF2BP2, IL13RA2, ITPR2, ITPR3, KCNJ11, KLF14, KMT2B, LCLAT1, LIPE, LRP6, MAFA, MAGEL2, MAPK13, MED13, MEN1, MGAT5B, MGMT, MOGAT1, MPG, MTNR1B, MYC, NEUROG3, NFYA, NFYB, NFYC, NOCT, NOG, NPBWR1, NQO1, NR4A2, NR4A3, NRIP1, NUCKS1, OBP2B, OGT, ONECUT1, PBX1, PCK1, PCSK2, PDIA6, PGR, PIK3CA, PNPLA2, POMGNT1, PPARA, PPARGC1A, PRF1, PRKAR1A, PRMT1, PROX1, PTP4A3, PTPRS, PTTG1, RAF1, RAG1, RGS16, RNF213, RORC, RPS6KA3, SCARB2, SFRP1, SIDT2, SIM1, SIRT6, SLC17A3, SLC22A12, SLC22A8, SLC2A2, SLC2A8, SLC30A8, SLC5A1, SLC5A2, SLC9B2, SMAD6, SPP1, SRA1, SSTR5, ST3GAL5, STAT5A, STEAP3, STX1A, SULT2B1, SYTL4, TARDBP, TFE3, TNIK, UCP1, USF1, USP2, USP7, WFS1, WNT3A, ZBED3, ZBTB20, ZMPSTE24
Column: ACN3-8-579-s006.xlsx-Supplementarytable4-Upstream_Regulator
Caption: Ingenuity® Knowledge Base various, statistically significant, regulators of the 23 metabolites were identified (Table **S4**)  Table S4. List of upstream regulators, which were enriched for the 23 annotated metabolites in the Ingenuity Pathway Analysis (IPA)  Click here for additional data file

Paper: PMC7951103
